Source: Rummagene, which extracts columns of genes from supplementary tables. Genes are given as human symbols even where the study used another organism, and not in the table's order.

Genes (13): CYP4F11 LAMA1 TM4SF20 TAS1R1 FAM133A CIBAR2 G6PD RSPO3 MACROD2 NNAT F2RL2 SLC7A11 DNER
Column: 41598_2024_55201_MOESM1_ESM.pdf-2-gene

Genes (24): SLCO4A1 NQO1 FAM216B COL7A1 HHIPL2 FCER2 PTPRT F5 OPN3 PTGR1 VSIG10L RHCG SACK1B SPMIP8 APOBEC4 CBR1 ANXA10 SCGB3A2 ODAD1 CFAP276 CPB2 HLF KLK5 CDA
Column: 41598_2024_55201_MOESM1_ESM.pdf-3-KIF19

Genes (26): DNAI1 LRRTM1 KYNU DNAAF6 UGDH CFAP161 CTNND2 DRC7 CDC20B CYP4F3 IGFBP1 PIGR AKR1C3 TINAG FAIM2 TRIM31 APOBEC1 AHNAK2 PACRG SPAG8 ERICH3 TMEM213 LRRC55 GPAT3 SACK1A TOGARAM2
Column: 41598_2024_55201_MOESM1_ESM.pdf-4-TNS4

Genes (28): MGAT5B GLB1L3 TMEM229A LILRA2 MAGEA1 IFITM5 VEGFC S100P MT1A TMPRSS11E DKK1 FOSL1 TGFBI CDHR2 TUBA4B VGF MELTF LAMA3 ALDH3A1 MARCHF4 LHFPL3 MYCN VWA3A SPAG6 KRT6A UCN3 ADGRF4 SPMIP6
Column: 41598_2024_55201_MOESM1_ESM.pdf-5-AC207130_1

Genes (20): DCBLD2 GFRA3 MUC2 TFF2 SERPINB5 AKR1C2 LRRC71 NTSR1 GCLM LRRC18 UCHL1 KCP IL36RN CFAP77 PCP4 ZBBX BMAL2 RSPH4A CRYM FOXI3
Column: 41598_2024_55201_MOESM1_ESM.pdf-6-WDR86-AS1

Genes (22): AKR1C4 SERPINA5 INSL4 GJB2 CFAP52 ZMYND10 LRRC66 GPX2 HEPACAM2 SCGB2A1 TTC29 AQP5 IRX1 CCDC60 F11 SFTPC PPP2R2C BPIFB2 GGTLC1 FGA HTR3A CIMIP1
Column: 41598_2024_55201_MOESM1_ESM.pdf-7-IGLVI-70

Genes (23): SDCBP2 SPEF1 BCAN BHMT2 PCDH7 CPS1 FCRLA GPC6 SNTN HOXD1 HMGA2 DCDC2B NWD1 BCL2L10 TEKT1 UGT2B7 SUSD2 AKAP14 SERPINA4 KLK12 DRC5 CA10 IL11
Column: 41598_2024_55201_MOESM1_ESM.pdf-8-STOML3

Genes (24): AKR1B15 NEIL3 ACTL8 KCNF1 UMODL1 KRT86 HHIP NR0B1 EREG CLXN CCDC190 MEGF11 PTPRN GFRA1 PRR20G IL5RA ELF5 CFAP65 ABTB3 SBK3 TFF1 CELF3 APCDD1L AKAP12
Column: 41598_2024_55201_MOESM1_ESM.pdf-9-ASPH

Genes (27): KRT81 FLNC INHA NELL1 SPOCK1 NAMPT PTPRR C8orf34 NCCRP1 CHAD AMPD1 AKR1B10 CTSV HNF4A LYPD3 COL11A1 NTRK2 IL20RB STC1 EPGN IL22RA1 SAXO2 CCDC78 OSGIN1 MS4A1 CRYBG2 ATP8A2
Column: 41598_2024_55201_MOESM1_ESM.pdf-10-BNC1

Genes (24): C11orf16 NEUROD1 FBN2 POPDC3 HAS3 HOATZ TSKU CAPSL LY6G6C HHATL LOXL2 TEKT2 DNAH12 PGC SCGB3A1 CCDC17 IGF2BP1 TTLL10 STMND1 KIAA0319 VNN1 IL1R2 RASGRF1 TXNRD1
Column: 41598_2024_55201_MOESM1_ESM.pdf-11-GRAMD1B

Genes (26): ALB EPS8L3 CD109 RAB3B CNGA3 SCGB1A1 IL1A SLC46A2 BMX C6 ANO3 SLC13A2 TRIM15 BEND6 CFAP95 GP2 PTPRZ1 AKR1C1 ANXA13 MYT1 KLK13 NKAIN1 SLC47A1 GJB4 DNAAF1 ODAD3
Column: 41598_2024_55201_MOESM1_ESM.pdf-12-CALB2

Genes (24): GREB1L GABRA3 PRSS3 MAGEA6 C4BPA SNCG ANXA8 TSPAN19 CABCOCO1 HTR1D RGS20 KLK14 KLK8 AZU1 BPIFB1 KRT83 ANLN CR2 KCNK17 GJB3 CXCL5 DYNLT5 C1orf87 STC2
Column: 41598_2024_55201_MOESM1_ESM.pdf-13-CNGA4

Genes (21): UPK1B FCRL1 MSTN KRTDAP CFAP144 FAM177B PKIB NRK UGT1A6 MAGEC1 DNAI2 SLC2A1 DLEC1 C22orf15 CBR3 FHOD3 CIDEC FDCSP HGD CYP24A1 PLAU
Column: 41598_2024_55201_MOESM1_ESM.pdf-14-C1QL2

Genes (26): SERPINB7 MORN5 ARL14 LAMC2 PLA2G3 HPD SPINK5 CIMIP2B MAGEA10 BLK CFAP73 RHEX FSCN1 KLK6 NOS3 GAS2L2 CFAP100 SFRP5 DTHD1 RHOXF1 SLC10A2 RERGL RXRG CFAP141 NECAB2 DMBT1
Column: 41598_2024_55201_MOESM1_ESM.pdf-15-FIBCD1

Genes (22): C11orf97 GCLC PKP2 S100A7 CMKLR2 REG4 IRX6 TNFRSF13B GAP43 TAC4 FGF12 FLACC1 CDHR3 DYNLRB2 GCKR ECRG4 CHST9 SLC1A7 C6orf118 CD19 RHOV LAMB3
Column: 41598_2024_55201_MOESM1_ESM.pdf-16-OMG

Paper: PMC10897395
